Paper: PMC12518608
Gene lists read by software from the paper's tables and supplementary files (Rummagene). Names were converted to human gene symbols, whatever the organism studied; row order is not kept.

Column: 41598_2025_19515_MOESM1_ESM.docx-2-Hugo_Symbol
Genes (17): ARID1A, BAP1, CACNA1A, CIC, CTNND1, DAZAP1, GNAS, HLA-A, KMT2B, MTOR, MYH9, NSD1, POLRMT, PTPRD, SETD2, SPTA1, WT1

Column: 41598_2025_19515_MOESM1_ESM.docx-5-SYMBOL; 41598_2025_19515_MOESM1_ESM.docx-5-gene
Genes (44): ANKRD53, BSN, CALY, CCDC74B, CD79B, CHRM4, CHRNA4, CHST8, CST2, CTNND2, CYP11A1, DUSP26, EPHX3, FADS1, FBP2, FTCD, GNAL, GRM6, HCN4, HOMER2, HPSE2, KIF19, LRRC4B, MGAT5B, MYO18B, NDRG4, NEFH, NKD2, NKX2-8, NOTUM, OPRD1, PANX2, POMC, PRDM5, PURG, PYY, RGN, SHROOM2, SLIT1, SOX10, SOX8, SPIB, THSD4, USH1G
